Source: Rummagene, which extracts columns of genes from supplementary tables. Genes are given as human symbols even where the study used another organism, and not in the table's order.

Genes (22): CYP1A1, CYP1B1, CYP20A1, CYP24A1, CYP26B1, CYP27A1, CYP27B1, CYP27C1, CYP2D7, CYP2E1, CYP2J2, CYP2R1, CYP2S1, CYP2U1, CYP39A1, CYP4B1, CYP4F11, CYP4F12, CYP4F3, CYP4V2, CYP4X1, CYP51A1
Column: v1.xml-Table_1-Unnamed_0

Paper: PMC10159902
